Paper: PMC9120074
Gene lists read by software from the paper's tables and supplementary files (Rummagene). Names were converted to human gene symbols, whatever the organism studied; row order is not kept.

Column: 41598_2022_Article_12391.nxml--Unnamed_4
Caption: between these findings and the main findings reported in the base study7 in Table **2**  Significant variants reported by Ref.7Nearest geneADAMTS4CR1BIN1INPP5DHESX1CLNKHS3ST1HLA-DRB1TREM2CD2APZCWPW1/PILRAEPHA1CNTNAP2CLU/PTK2BECHDC3MS4A6APICALMSORL1SLC24A4ADAM10APH1BKAT8SCIMPABI3BZRAP1-AS1SUZ12P1ALPK2ABCA7APOEAC074212.3CD33CASS4
Genes (27): CR1, CD33, ADAMTS4, ABI3, ALPK2, HLA-DRB1, INPP5D, PICALM, SORL1, ECHDC3, CNTNAP2, EPHA1, APOE, MS4A6A, SCIMP, CLNK, BIN1, CD2AP, CASS4, ADAM10, SLC24A4, HESX1, APH1B, KAT8, ABCA7, TREM2, HS3ST1

Column: 41598_2022_12391_MOESM1_ESM.docx-1-Nearest_gene_-_reported
Caption: the individuals falling in each PRS extreme (Lower Quantile vs. Upper Quantile in Fig. **1**)  Supplementary Information 1
Genes (48): MS4A4E, RAPSN, IL34, CR1, PICALM, SLC24A4, CR2, MS4A4A, SLC39A13, PILRA, ZSCAN21, ADAM10, CELF1, SPI1, PSMC3, CD2AP, SPPL2A, PTK2B, APOE, MS4A3, ACE, SCARA3, HLA-DRB1, CLU, CNN2, EPHA1, ABCA7, ABI3, CNTNAP2, ECHDC3, MS4A2, NYAP1, AGBL2, AP4M1, TREM2, MS4A6E, MTCH2, SCIMP, ADAMTS4, INPP5D, KAT8, APH1B, BIN1, ZCWPW1, ZNF3, MS4A6A, CHRNA2, ZKSCAN1

Column: 41598_2022_12391_MOESM1_ESM.docx-1-Nearest_gene_-_PRS_GWAS
Caption: the individuals falling in each PRS extreme (Lower Quantile vs. Upper Quantile in Fig. **1**)  Supplementary Information 1
Genes (46): CR1, KAT8, SLC39A13, ZNF3, CNTNAP2, TREM2, PTK2B, SLC24A4, CD2AP, IL34, MS4A6E, BCKDK, ZCWPW1, SPI1, ZSCAN21, ADAM10, ADAMTS4, NYAP1, MS4A3, ZKSCAN1, CLU, ABCA7, MTCH2, APOE, CR2, SCARA3, APH1B, PICALM, MS4A6A, SPPL2A, RAPSN, MS4A4A, MS4A2, PSMC3, CNN2, INPP5D, EPHA1, PILRA, MS4A4E, AP4M1, AGBL2, ACE, PHOSPHO1, BIN1, CHRNA2, CELF1

Column: 41598_2022_12391_MOESM1_ESM.docx-2-Nearest_gene
Caption: the individuals falling in each PRS extreme (Lower Quantile vs. Upper Quantile in Fig. **1**)  Supplementary Information 1
Genes (17): NME8, PLCG2, SORL1, CLNK, HESX1, CD33, ALPK2, CASS4, ANKRD31, FERMT2, LCORL, CHRNE, ARHGAP45, MEF2C, APP, SHARPIN, HS3ST1
